Gene lists read by software from the paper's tables and supplementary files (Rummagene). Names were converted to human gene symbols, whatever the organism studied; row order is not kept.

Genes (11): FOS, CAMK2A, MAP3K2, JUN, MAP2K3, IL6, CSF3R, MAPK14, CAMK2B, CALML6, GRIN2A
Column: cjcr-29-3-204.nxml--Genes
Caption: **Table 2**  Microarray analysis of 11 genes between experimental and control groupsMAP3K2MAP2K3MAPK14JUNFOSCALML6CAMK2ACAMK2BGRIN2AIL6CSF3R

Paper: PMC5497207
